Source: Rummagene, which extracts columns of genes from supplementary tables. Genes are given as human symbols even where the study used another organism, and not in the table's order.

Genes (6): PTEN RASA1 RECK SMAD7 TIMP3 VHL
Column: v1.xml-Table_1-miR-21_target_s

Paper: PMC13505352
